Paper: PMC10028070
Source: Rummagene, which extracts columns of genes from supplementary tables. Genes are given as human symbols even where the study used another organism, and not in the table's order.

Column: fimmu-14-1132601.nxml--Regulator
Caption: has been shown based on TISIDB, indicating its great potential for clinical application ( **Table 4**)  The expression difference of m6A regulators in different cancer patients with ICI treatmentFTOYTHDF2IGF2BP1IGF2BP3KIAA1429HNRNPA2B1ABCF1FMR1
Genes (10): ALKBH5 CD274 CD80 FTO ICOS IGF2BP1 METTL14 METTL3 PCIF1 YTHDF1

Column: fimmu-14-1132601.nxml--m6A_regulator
Genes (8): ABCF1 FMR1 FTO HNRNPA2B1 IGF2BP1 IGF2BP3 VIRMA YTHDF2
